Paper: PMC7374090
Gene lists read by software from the paper's tables and supplementary files (Rummagene). Names were converted to human gene symbols, whatever the organism studied; row order is not kept.

Column: 41523_2020_Article_173.nxml--Gene_symbol
Caption: hit data with data derived from the Genomics of Drug Sensitivity in Cancer database (https://www.cancerrxgene.org)**3**  Functional Druggable Signatures for three SUM cell linesKIF11MAP4K2CDK6BCL2PIK3CD
Genes (16): BRCA1, CCND1, CCNQ, CD274, CREBBP, CRKL, EED, EPHA5, ERBB2, FGF19, FGF3, FGF4, NBN, PAK1, PIK3CA, RAD51D

Column: 41523_2020_Article_173.nxml--SUM-44
Genes (5): BCL2, CDK6, KIF11, MAP4K2, PIK3CD
